Gene lists read by software from the paper's tables and supplementary files (Rummagene). Names were converted to human gene symbols, whatever the organism studied; row order is not kept.

Genes (29): ALX3 ATP6V1A C12orf57 CHMP1A COL3A1 CTBP1 DPYD EPHA2 FGFR2 GATA1 GRM1 IGF1 KDM5C KRT16 MAP2K2 MTM1 NDUFB11 NOG NYX PAX3 POLR1C RERE SEMA3E SLC2A10 SPG7 TCOF1 THOC6 TYMP ZEB2
Column: 13023_2024_3206_MOESM2_ESM.docx-0-ACTA1

Genes (28): ALX4 ATR CA8 CHN1 COL6A1 CTCF DRD5 ESCO2 FGFR3 GBA1 GTF2E2 IRX5 KDM6A KRT5 MAPK1 MTRFR NDUFS1 NONO OCA2 PHOX2A POLR3A RIPK4 SETD5 SLC39A13 SPR TNNT1 TYRP1 ZIC2
Column: 13023_2024_3206_MOESM2_ESM.docx-0-ACTB

Genes (29): ANO3 ATRIP CDC42 CHRNG COL6A2 CYP4F22 DSE EXT2 FHL1 GDNF HACE1 ITGA7 KDM6B LAMB2 MAPRE2 MYH7 NECTIN1 NOP10 OSGEP PIEZO2 PQBP1 RNF7 SKI SMAD3 SPTBN2 TFAP2A TP63 UBE3A ZSWIM6
Column: 13023_2024_3206_MOESM2_ESM.docx-0-ADAMTS2

Genes (28): ARID1A ATXN3 CDH11 CHST14 COL6A3 DCN EDNRB FANCA FLNA GJC2 HDAC8 KCNA1 KIF11 LETM1 MBD5 NAA10 NELFA NOTCH3 OVOL2 PIGQ PRKAR1A RPL10 SLC19A3 SMO SYNE2 TGFB3 TPM2 UBE3B
Column: 13023_2024_3206_MOESM2_ESM.docx-0-ADGRG1

Genes (28): ASPH BCAP31 CLDN16 COMT CPAP DDHD2 ELN FANCB FMR1 GLI3 HERC2 KCNH1 KIF21A LIPN MCOLN1 NBAS NF1 NR2F1 PABPN1 PIK3R1 PRSS56 RS1 SLC1A2 SNRPN TAF1 TGFBR1 TPM3 UROS
Column: 13023_2024_3206_MOESM2_ESM.docx-0-AFG3L2

Genes (28): ASXL1 BDNF CEP152 COL12A1 CPLX1 DHCR7 EMC1 FBN1 FOXG1 GLIS3 HHAT KCNJ2 KMT2D LRP2 MECP2 NCAPG2 NGLY1 NRAS PACS1 PMM2 PTCH1 RTEL1 SLC24A5 SON TBL1XR1 TGFBR2 TTN USP9X
Column: 13023_2024_3206_MOESM2_ESM.docx-0-ALOX12B

Genes (28): ATAD3A BMP2 CEP63 COL1A1 CREBBP DHODH EMD FGF10 FOXL2 GPR143 HRAS KCNMA1 KRAS MAGEL2 MEIS2 NDN NHP2 NSD2 PAH POGZ PTCH2 SALL4 SLC25A46 SOX5 TBX1 TGM1 TUBB3 VLDLR
Column: 13023_2024_3206_MOESM2_ESM.docx-0-ALOXE3

Genes (28): ATP6V0A2 BRAF CFL2 COL25A1 CRYAA DKC1 EP300 FGF14 FSCN1 GRID2 IFIH1 KCTD1 KRT14 MAP2K1 MPLKIP NDUFA1 NIPBL NUBPL PARN POLH PTEN SELENON SLC26A1 SPECC1L TBX15 TH TWIST1 WAC
Column: 13023_2024_3206_MOESM2_ESM.docx-0-ALPK3

Paper: PMC11325808
